Paper: PMC8780810
Gene lists read by software from the paper's tables and supplementary files (Rummagene). Names were converted to human gene symbols, whatever the organism studied; row order is not kept.

Column: 13059_2021_2597_MOESM2_ESM.xlsx-ChIA-PET-Unnamed_5
Caption: and HiChIP datasets, including pre-processing, loop calling, and the detection of significant interactions (Fig. **2**)  Additional file 2: Table S6. Statistics of experimental datasets and simulation datasets
Genes (6): SMC1A, RAD21, CTCF, ESR1, YY1, POLR2A
